Gene lists read by software from the paper's tables and supplementary files (Rummagene). Names were converted to human gene symbols, whatever the organism studied; row order is not kept.

Genes (12): MSH2, TP53, KDM6A, CCND3, ATRX, PALB2, GNAS, TSC1, RB1, CCND1, CDKN2A, MSH6
Column: 401_2024_2736_MOESM1_ESM.pdf-0-Cohort

Paper: PMC11101347
